Paper: PMC8732929
Gene lists read by software from the paper's tables and supplementary files (Rummagene). Names were converted to human gene symbols, whatever the organism studied; row order is not kept.

Column: 13577_2021_Article_636.nxml--Gene_names
Caption: (PcG) and Trithorax group (TrxG) proteins. PcG proteins are specific for the trimethylation of Lys**2**  Prediction of the binding of USP30-AS1 to PcG and TrxG protein complexesPcGEZH2EEDPCGF2TrxGMLL1/KMT2AWDR5ASH2L
Genes (6): ACACB, ANKRD13A, GAPDH, SSH1, TMEM119, USP30

Column: 13577_2021_Article_636.nxml--Protein_complex
Genes (5): ASH2L, EED, EZH2, PCGF2, WDR5
